Gene lists read by software from the paper's tables and supplementary files (Rummagene). Names were converted to human gene symbols, whatever the organism studied; row order is not kept.

Genes (14): ATR BRCA1 FAAP24 FANCA FANCC FANCD2 FANCF FANCI FANCL FANCM RIF1 RNF8 UIMC1 USP1
Column: pgen.1005563.s001.docx-0-Gene
Caption: manufacturer’s instructions. 20nM siRNA was used in each transfection. siRNA sequences are provided in **S1 Table**  List of siRNA sequences.(DOCX)  Click here for additional data file

Paper: PMC4592014
